Paper: PMC3036708
Gene lists read by software from the paper's tables and supplementary files (Rummagene). Names were converted to human gene symbols, whatever the organism studied; row order is not kept.

Column: pone.0016747.s016.xls-Sheet1-Unnamed_6
Caption: across genome areas. The topmost differing SNPs and their closest genes are listed in **Table S6**  The SNPs with largest allele frequency difference between Norrland and the rest of Sweden, and their nearest genes (within 200 kb). (XLS)  Click here for additional data file
Genes (9): CHMP1B FAH GARIN1B ITGA11 METTL2B NCAM1 PHLDA1 RERGL UBE2U
